Paper: PMC9126425
Source: Rummagene, which extracts columns of genes from supplementary tables. Genes are given as human symbols even where the study used another organism, and not in the table's order.

Column: v1.xml-Table_1-Gene
Genes (15): ATP6AP1, CAD, DOLK, FKTN, GNE, MPI, NANS, PGM1, PGM3, PIGA, SLC35A2, SLC35C1, SLC39A8, TMEM165, VMA22
